Source: Rummagene, which extracts columns of genes from supplementary tables. Genes are given as human symbols even where the study used another organism, and not in the table's order.

Genes (12): AMY2A, IL10, GCG, CRP, PTGS1, BDNF, HTR3A, HSP90AB1, ADRA2A, LTA4H, PTGS2, TNF
Column: nutrients-15-02644.pdf-7-Unnamed_1

Paper: PMC10301275
